Paper: PMC8921325
Gene lists read by software from the paper's tables and supplementary files (Rummagene). Names were converted to human gene symbols, whatever the organism studied; row order is not kept.

Column: 41398_2022_1847_MOESM1_ESM.docx-12-Unnamed_0
Caption: (Toronto, ON) on all patients enrolled in the GAPP-MDD trial, using previously described methods [**1**]  Supplementary Materials
Genes (6): CYP2B6, CYP2D6, CYP2C9, CYP3A4, CYP2C19, CYP1A2
